Paper: PMC9244710
Gene lists read by software from the paper's tables and supplementary files (Rummagene). Names were converted to human gene symbols, whatever the organism studied; row order is not kept.

Column: fpubh-10-902123.nxml--Unnamed_3
Genes (6): FURIN ACE2 GAK CTSL AAK1 TMPRSS2
